Gene lists read by software from the paper's tables and supplementary files (Rummagene). Names were converted to human gene symbols, whatever the organism studied; row order is not kept.

Genes (13): PDE7A STK35 RNF40 UBN2 XIAP CACNG8 RAB5B ZNF268 GRID1 ORAI2 TTPAL PARP11 KCND1
Column: 41598_2024_58882_MOESM11_ESM.xlsx-Sheet1-ADvsNC_ADvsPSCI_PSCIvsPSNCI

Genes (39): ARL5B VPS37B NFE2L1 FBXO17 GSK3B LDHA HSPA1B FOXP4 FOSL1 NAV1 FOXN3 ZDHHC16 MYCN FLVCR1 E2F3 BMP3 NRF1 NAV2 GAS1 NACC1 EVI5L CREBRF GATAD1 ZMYM4 GMFB DDX3X PPP1R11 IVD PEG10 MET SAR1A CCNE2 SATB2 ARHGAP1 ZBTB43 ZNF608 CDK6 TMEM184B TSN
Column: 41598_2024_58882_MOESM11_ESM.xlsx-Sheet1-ADvsPSCI_PSCIvsPSNCI_ADvsNC

Genes (47): CCSER2 SAMD8 BTF3L4 ZNF460 GK5 SLC2A4 IPMK CCNB1 PPIL6 SBK1 CDK2 SCN2B RREB1 ARPP19 USP53 FAM135A CBX5 BMI1 NUDT19 ZDHHC21 RPH3A PRRC1 TNFRSF21 NUFIP2 NPM1 GRM5 FGD6 CBX3 SMG1 ARL13B VSNL1 RAB8B TRIM67 FEM1C POU2F1 DCTN5 UGT8 GNL3L ANTXR2 CACNA1B CRY2 TEX261 SIX4 PRLR KATNAL1 IGF1R NFAT5
Column: 41598_2024_58882_MOESM11_ESM.xlsx-Sheet1-ADvsNC_PSCIvsPSNCI_ADvsPSCI

Genes (197): NACC2 ELOF1 DMTF1 SLC44A1 RAD54L2 RBM33 UBE2D4 SUB1 DMD BACH2 CCDC117 DTNA CDC14B MCTS1 GNA14 TAF12 LILRB2 HSF2 HSBP1 PCDH11X HPS4 UNC13A EIF4E3 COPS7B IRS1 ABLIM1 THRB ASH1L MLLT6 NOL9 GBP4 IDS PPP1CB KCNB1 CPA4 ZNF428 PDPR NKTR ADAMTS5 PRKX KIFC1 MLXIPL SLC1A5 CD40LG KIF5C SYT2 SALL2 IL21R MTHFR GNG5 RAPGEFL1 LSM14A CMTM4 MYADM ASAH2B ZNF772 MED24 MAT2A TBX4 ACVR1 RBBP5 ZNRF3 PDRG1 AKT1S1 PARN KCNK10 CADM2 PDCD10 PLP1 TMEM120B STRN NDRG4 USB1 ONECUT2 PDE4D DONSON CCND1 EIF4EBP2 GPX6 ANKLE1 FUT1 PTPRG JMY SGIP1 MMS22L EFNB1 DAB2 SCD NDUFS2 CLASP1 EGR3 ATP6V0D1 PLCXD1 SLFN5 GLYR1 PAX2 NR6A1 ZNF526 BRWD3 GLG1 NTN1 BLMH PTBP1 NCEH1 LANCL3 NLRP11 AFF1 TNIP3 ZNF518B SYT17 QSER1 SYNPO2L MACC1 NDUFA5 NPTX1 MATN1 WDR3 GGA2 SLC25A22 TMEM79 SERBP1 SYTL4 SPTA1 FXYD6 SYT1 NECAB1 PLEKHA2 RAB5C ZMAT3 URGCP RABGAP1 HNRNPA2B1 SLC30A3 SRP9 RHOB HYCC2 MGAT5 TOMM5 KAT6B ZCCHC2 DPY19L3 PTGES SLC24A4 TSPAN2 ETS1 RBM8A PEX26 HLF PABPC1 SEMA6A ATF7IP SLC2A12 RBMS2 DENND4C CTNND1 TWIST1 PACSIN1 KCNJ10 OPA3 KCNJ12 TMEM63C LIN7C SLC7A11 CAMTA2 TMEM127 BAZ2A SHISA6 CYP2S1 AR LRP8 TOR3A RAB21 ADCYAP1R1 TFCP2 PPP2R1B ZC3H12C IGF2BP3 ERP44 MOBP BSN ZNF689 ATP9A CLN8 RORA EPB41L1 GABARAP MDFIC KRAS TRIOBP ANKRD27 RFX2 IPO5 YWHAB TRUB1 ZMIZ1 LPP NFIC
Column: 41598_2024_58882_MOESM11_ESM.xlsx-Sheet1-PSCIvsPSNCI_ADvsNC_ADvsPSCI

Genes (100): NPTXR STRADB HMGA2 RUNDC1 MLEC KPNA2 AHDC1 POMGNT1 ADM GID4 PNPLA2 ZC3H12D DISC1 MINK1 FURIN MEF2D ZCCHC3 HS3ST3B1 CCND2 SYNGR1 ZFHX3 CYP20A1 OTUD4 RHOQ PLAGL2 CREBZF CACNB1 KPNA6 IFFO2 RIMKLB PRR12 CHAC1 PLCXD3 PNPT1 CUBN ACBD5 SESN2 THY1 ARID1A EDEM3 ST3GAL1 PCMTD1 NTSR1 DDX6 TET3 CDKN1A MLXIP FRS2 RAB22A STX1A PPP1R9B TFDP2 RAB11B MAPK6 TCF7L2 SETD5 FXR2 RAB11FIP1 ELK1 PCGF3 KDM5C NCOR2 MAVS AGO2 SACS SACK1H E2F7 MTAP UBR3 BLOC1S2 DUSP4 NEGR1 SMYD4 ZFYVE27 CPEB2 TRIB2 MKNK2 SREBF2 NUS1 SMAD7 MPRIP ANKRD45 NMNAT2 RBBP4 RAP2C RECK SOWAHB PHYHIP KLHL15 CAPZB MARK2 CCDC142 SCAMP4 TOB1 DDX39B PDCD4 VPS37C ZBTB47 ZNF410 VPS13D
Column: 41598_2024_58882_MOESM11_ESM.xlsx-Sheet1-ADvsPSCI_ADvsNC_PSCIvsPSNCI

Paper: PMC11004146
